Paper: PMC11576737
Gene lists read by software from the paper's tables and supplementary files (Rummagene). Names were converted to human gene symbols, whatever the organism studied; row order is not kept.

Column: 41431_2024_Article_1656.nxml-Table_1-Gene
Genes (39): VHL, APOB, MSH6, MYL3, SCN5A, DSC2, HNF1A, SDHB, BMPR1A, LDLR, SDHD, RET, TP53, FLNC, MYH7, DSG2, RYR1, PTEN, DES, TMEM127, TSC2, KCNH2, PMS2, COL3A1, MSH2, TTR, TTN, DSP, BRCA1, KCNQ1, MYBPC3, BRCA2, APC, TNNI3, RYR2, PALB2, PKP2, TNNT2, LMNA

Column: 41431_2024_1656_MOESM1_ESM.xls-Table_1-Unnamed_1
Genes (50): MUTYH, TP53, BRCA1, HNF1A, SCN5A, TRDN, MYL3, TNNT2, MYH7, WT1, DSC2, TTR, LDLR, TSC2, MLH1, ATP7B, KCNH2, PTEN, PKP2, SDHD, SDHB, BTD, RET, DES, TTN, BMPR1A, MSH6, APOB, KCNQ1, RYR1, GAA, DSG2, LMNA, COL3A1, FLNC, PMS2, TNNI3, TMEM127, RYR2, VHL, RPE65, MYH11, DSP, BRCA2, FBN1, APC, MSH2, MYBPC3, RBM20, PALB2

Column: 41431_2024_1656_MOESM2_ESM.xls-LP2_CANCER-Additional_File_2_xls_Table_1_Cancer_phenotype_assessment_of_participants_in_the_likely_pathogenic_2_list
Genes (6): BRCA1, TP53, MSH2, TSC2, SDHD, BMPR1A

Column: 41431_2024_1656_MOESM3_ESM.xls-pVUS_CANCER-Additional_file_3_xls_Table_1_Cancer_phenotype_assessment_of_participants_in_the_pVUS_list
Genes (7): MLH1, MSH2, MSH6, BRCA1, WT1, PMS2, TSC2

Column: 41431_2024_1656_MOESM3_ESM.xls-pVUS_CARDIO-Additional_file_3_xls_Table_2_Cardiovascular_phenotype_assessment_of_participants_in_the_pVUS_list
Genes (13): SCN5A, FLNC, RBM20, FBN1, RYR2, MYBPC3, MYH11, TTN, MYH7, MYL3, KCNQ1, DSG2, LMNA
